Paper: PMC12330160 (part 9 of 10)
Source: Rummagene, which extracts columns of genes from supplementary tables. Genes are given as human symbols even where the study used another organism, and not in the table's order.

Column: 12967_2025_6908_MOESM3_ESM.xlsx-DEGs_UCEC-Unnamed_10
Genes (1873): PRR7, KLHDC7A, MYBL2, SMR3A, ITM2A, GATA5, UGT3A2, TSHB, LDB2, NOL4, PFKFB1, SYNC, ADM, TMEM213, ADGRA2, ANXA13, SLC1A7, SAPCD2, GJB2, KIF23, LYVE1, MEP1B, GNAO1, GPR88, SHCBP1, DLX2, NPSR1, CACNA1C, SPINT1, SMIM35, DCAF12L2, SMCO2, H2BC17, PCDHA4, TMEM171, GALNT15, ISX, FIBIN, LHFPL7, S100A1, IFFO1, HSPB3, BUB1B, HMX3, KIR2DL3, PNP, KRT81, HHIPL2, ISL2, ARHGAP20, SLITRK3, LRTM1, NAALADL1, CYP2C9, ESPL1, GINS4, TPH2, RYR3, GPRIN2, PLA2G2A, LOC102724971, H4C5, FAM131B, CACNA1G, BDNF, SPC24, NR0B2, PRSS2, RTP1, TEX19, HOXC13, KCNMB2, ENTHD1, VSIG10L2, H4C11, FBXO16, ULBP3, NEFM, RUNX1T1, POTEF, UTS2R, NMRK2, TMEM72, ARHGAP31, ANKRD62, CD302, ADCY8, SRL, ZIC4, CHRND, TINAG, IRX5, GRIN2A, HIC1, GPR158, TROAP, TTC9B, N4BP2L1, CCNO, MAMDC2, FLRT2, PRR11, SLC9A4, OR1J2, YPEL4, PACSIN1, OR7E24, CRACR2B, STAB2, SLC12A5, S100A7A, H2AC20, FAM163B, PCBP3, DMBX1, CBX2, SLC12A1, RUMY4, ITGA8, KRT15, RNF113B, FNDC5, PRAMEF12, PDIA2, RAB6C, EME1, NRG3, KRT79, MYZAP, RBBP8NL, GRP, INSL4, C1QTNF12, C1QTNF7, ESRRB, TICRR, MAD2L1, BPIFB4, GTSF1, FOXP3, SPDEF, GNA14, SPINK8, PTGFR, RGN, CYP2D6, KRTAP5-9, ANKRD2, ASCL5, RAB11FIP4, SLAMF9, TMEM210, APOBEC3B, H2BC14, UBD, CSAG3, TRIP13, LEMD1, ALPL, S100A7, AKR1B15, CHRNA4, SLC38A8, ADGRG4, PFKFB4, PAPPA, PRDM13, CAV3, H3C3, TEDC2, IQSEC3, TEF, ARHGEF25, CTSG, KLK12, COL16A1, HOXB6, TK1, C2CD4C, HOXB1, SCRG1, WSCD2, SMIM22, PRSS8, KLHL33, PPP2R2B, RASD2, PRR20G, HEPHL1, ERCC6L, NYAP2, MYH1, TMT1B, AVPR1A, C19orf84, SVOP, H1-5, DIO3, SORCS3, KLF17, TRAIP, SLC4A11, WNT3A, CCDC85A, ATP12A, PSCA, GOLT1A, PPFIA4, APBB1, RAPSN, SAXO5, ZNF296, SIX1, ACY3, MCHR1, MUC3A, IL1RN, PCDHGA2, PCDHGA12, PKD2L1, HOXC11, NEUROD1, TEX15, ZNF679, PDCD1, PPM1K, RUMY1, CR1L, PROKR2, TTC24, SPHKAP, VSTM4, SLC39A2, CSTL1, SFTA2, PDE1B, SMIM10L2B, SAGE1, IL31RA, AOC3, SLC25A48, OTX1, XAGE3, HMCN2, ACRV1, FOXI2, OASL, OPCML, B3GNT4, GPR19, SACK1B, TUBB3, STYXL2, KRT74, TTC6, ENPEP, STEAP4, KCNS1, MAFA, MLNR, CYP11A1, VSX1, CBLC, CCL14, BMERB1, SKA1, ITIH6, TMEM132A, MAGEA8, KRTAP1-3, SGCA, SDS, AKNAD1, NCMAP, KRT28, KCP, ACBD7, KCNA4, HJV, SBK1, ZIM2, FANCB, PRSS58, RFTN2, MZB1, GPR141, GAL, ADM2, EVA1C, SIGLEC15, WDR62, HMGCS2, RBP2, ARSF, SYTL5, ASCL2, NNAT, ANO9, VWC2, ESRP2, ARL14, DLX3, PRX, GLP2R, GRIA1, HJURP, HCN4, APOC1, CKAP2L, FCGR1A, PODN, GPR17, FAM9B, AMH, MGARP, ADAM33, SLC35D3, PROCR, TAS2R38, FSHR, RAC3, ADAM18, MRGPRF, TEK, GRHL3, HORMAD2, PLAC9, HAS3, SSPN, NLRP7, NPAP1, SLURP1, MAST1, RNASE2, RCAN2, TMEM114, LRRC26, TACC3, DMRT1, EHD2, SLIT1, DAW1, IYD, SIGLEC16, NAV3, FANCA, BCL2L14, PON3, ONECUT1, SLC9A2, KRTAP5-10, CAMKV, HOXB8, PPP1R14A, GLI1, MMP19, NGFR, ADTRP, ITGB1BP2, MAGEA3, GPR35, CCL25, MCCD1, CRYBB2, DNAH8, PRSS1, ANKRD29, IGFL1, NAPSA, KCNJ6, FSD1, MUC22, GLT1D1, RPRM, C1QL4, H2BC8, PDE10A, DBNDD1, DEFB124, CRNN, OPRD1, H2BC6, ERAS, ITGA7, CERS1, SYCE3, OR4E1, CYP2B6, HIPK4, DIRAS1, CMKLR2, ELF5, SPATC1, SCARA5, CIMIP2A, FOLR3, LHX5, ATP13A5, CMYA5, PXT1, PROS1, AQP8, HPSE2, GRM5, RUMY3, COX7A1, CA3, LIN28A, ARHGDIG, TMEM119, SOX14, UNC93A, CDC6, HPCAL4, PDCL2, TPSAB1, MAGEA10, OTOF, GREP1, C1QTNF4, HNF1A, FAM180A, NCAPH, VSIG1, RAB39A, EPX, TSPAN18, OR2B2, C5orf47, H2AC17, PSG5, GRK5, CDH4, FRY, INMT, DENND2A, C4orf51, ONECUT3, WFIKKN2, TCF21, CCL23, SYTL4, H4C1, PTK6, FXYD6, SIRPG, VIT, ACTC1, SLC16A3, DSG4, SACK1D, TNFRSF18, MT4, MAEL, MCIDAS, AIM2, TCHHL1, H2AC16, RIPOR2, DGKK, PAK3, KHDC1L, SFTPA2, ATP1A4, RECQL4, GABRA5, TMEM240, ESPN, MAGEL2, GIMAP6, KLF2, KIAA1210, ZIC5, RGPD1, CAPN11, SH2D6, SMIM44, CAMK2N2, MYG1, FOXN4, OVOL1, ABHD12B, CHST13, RASSF2, GAB4, CCDC136, MT3, INSM1, TMEM200A, JAM3, PSRC1, GLYATL3, PDZD4, PIF1, PRSS21, CCNP, SLC5A12, MESP1, DUSP9, PGK2, ABCC8, KCND3, DNMT3B, SEZ6, KIF14, ATP1B2, SYT9, GHR, FSTL4, GRB14, PPP1R3C, MAG, LRRC2, DEFB4A, ST18, CHRNA1, KCNIP4, FA2H, OR1F1, SLC35F4, FBP2, KCNS2, PTGDR, ZAR1L, HNF4A, H2BC13, MYEOV, CPED1, SPRR1A, H2AC4, CA5A, ADAMTSL4, FGF10, GRIN2D, MCM10, LAMB4, CLEC18B, EEF1AKMT4, VGLL3, TMCO2, SMIM38, GCM1, RECK, GABRG3, PRLH, S1PR1, KRT75, TMEM200B, H2BC3, CADM3, MCEMP1, METTL21C, HOXD13, NKX6-1, TRPM5, CHRNA9, SUPT20HL2, RBM24, FGF8, ANK1, NAT16, CDCA3, STK31, GINS2, GPR20, RAD51, CNGA3, H2BC9, KLK14, SPINK9, CDH13, CNFN, NRXN2, MAGEA1, SCN7A, PCDHGA5, PYGM, PROK2, MESP2, ARHGAP6, RASA4, POTEE, KRT40, IQCF1, LAYN, CNTNAP5, PAGE1, VEGFD, FRMD7, CRYGB, CKMT1B, NFE2, BRS3, SBSN, GARNL3, H4C4, SNCAIP, DLX1, CSRP3, LMO1, ASF1B, DCX, WNT9B, HASPIN, NKPD1, RELT, ADAMTSL5, CHRNG, MAS1, CLUL1, KIAA1755, MSL3B, DUSP26, ARHGEF39, DEPDC1B, DCAF5, EBF3, GPR139, LGALS7B, CLIC3, PDE6G, CLEC5A, CD22, GCGR, ORC6, NETO2, CDC20, KIR2DS4, TMEM132D, KBTBD13, RAET1L, ACP7, FBXL22, LIPI, RFX6, PLEKHD1, INSC, SLC35F1, H3C12, CPA4, CLPSL2, GIMAP5, TMEM179, ENTPD8, WFDC12, RTBDN, LAMP3, SGO1, TRPC7, LGALS7, CACNA1H, TUBB4A, NGF, SACK1C, MST1R, CACNB2, ASB2, A2ML1, RAD54L, MT1H, ACACB, TMEM82, EMCN, FCRL5, BCL6B, HTR6, NDN, SEMG2, RADX, TIMP4, DMRT3, NES, CES3, SP8, CA11, LCN10, IGFBPL1, SLC39A5, CACNA1E, PLPP7, OTOG, PAK5, FOXH1, SLC30A8, HSPB2, ADCY2, PIANP, EMILIN1, UCMA, VAT1L, SACK1A, H4C12, OIP5, IL12RB2, UGT1A10, HTR1E, GJB4, STXBP5L, SLC18A3, DACH2, RIPOR3, CBLN1, TSHZ3, SPINK7, AURKB, CCIN, TTPA, SYT15, H3Y1, H3C1, KLHL1, SERPINA4, PDE7B, FUT6, MYOZ3, HSPA12B, CYP2C19, CDC25A, IBSP, CLCA4, KCNE4, FAM240A, PAQR4, PLA2G4F, KRT33A, SPINK13, H2AC21, TFF1, LRRC31, SCX, SYT8, FGF3, PEAR1, TCEAL2, NT5C1A, RACGAP1, KISS1, ARHGAP40, CENPU, LRRC14B, MYH6, CLDN9, E2F8, DCAF8L2, UGT1A6, GTSF1L, PROK1, SLC25A10, ZYG11A, SIM2, NEIL3, NPR2, DPF1, TRIM43, PLK4, CENPA, CRYGD, PCSK2, ZNF483, RMI2, KIF4B, CEP55, FOXG1, SHD, FXYD4, PAGE4, H1-4, DSPP, DDC, GPR84, TPTE2, MMP28, KIF26A, PCDHGA3, H2BC26, EPO, CORO2B, SEPTIN3, ATP6V0D2, EFNA3, SYNGR4, RPEL1, PSG4, SMIM45, RTL3, CYP4F11, PCDH20, EPHA8, STRIP2, CCL21, HCN2, HBD, CKM, AUNIP, KCNU1, KCTD8, JAM2, KCND2, DPPA4, CPA5, ZNF728, UHRF1, AGMAT, TMEM52, NFE2L3, SOX18, CDH9, CPN1, CYSRT1, MAGEA6, SIX3, TMEFF1, FOXE1, SELP, SLC7A10, KNDC1, MYH7, IVL, AIPL1, S100G, GPRASP1, ZCCHC24, ANKS4B, PLA2G5, IGFL2, TRPM2, ITGAD, MT1F, KIFC1, SYT13, GAST, ERVV-2, BNIPL, PRODH, ZEB2, KRT78, DTL, FANCI, POU3F3, IHO1, PKMYT1, KCNJ10, SPMIP8, NRTN, GRHL1, NICOL1, H2BW1, LDLRAD2, RNF175, IRS4, PAQR9, HAPLN2, ALPK3, SLC16A10, TMPRSS11E, PRND, B4GALNT2, ZNF724, MMRN2, LTK, POLQ, PCDHB15, C2orf72, ANKRD34B, CACNA2D1, XKR7, SOX15, PLA2G2F, HAP1, FEN1, SOHLH1, ECM2, ARMCX4, FUT7, HROB, WFDC10A, ADAM29, NCCRP1, PAX6, TNFRSF17, CCDC27, RDM1, RAB23, DLGAP5, TPSB2, RAB25, PLAC1, MCM2, SSC4D, NTSR1, TCEAL7, LY6D, TIE1, TAS1R1, MS4A15, ZNF835, SHISA8, COL17A1, GPR55, GTSE1, ZWINT, PRR36, KRT38, OTOP1, OPRM1, INHBE, HOXA11, NANOGP8, GATA4, KLK13, PAGE2B, TUB, TCEAL1, SRPX, BTBD17, INA, HEYL, H2AC11, SPSB4, UBE2T, PADI3, H2AC13, WNT16, PTGDR2, C2orf80, NKX2-8, UST, H4C14, P2RX5, CYP27B1, SRMS, CNRIP1, GINS1, KRT83, ACTL8, GIMAP1, PPP1R14D, CRISP2, H4C8, GABRR1, CCDC160, SOX11, ABCC12, DMRTA2, GATA6, CCL16, COL6A6, PGLYRP4, ARMCX1, MAGEA9, ASIP, KIAA1549L, PYCR1, ZNF727, PRRT2, MAGEA9B, SIGLEC12, H3C10, CCR3, TAF11L12, AGTR1, CCDC184, EBF2, TRIM15, ADGRB3, CCDC190, TMED7-TICAM2, POU4F1, CAGE1, DNA2, CDK15, KCNK3, KLF4, RSPO4, IL22RA2, KLRG2, ZIC2, KIF18B, PURG, NFASC, CCM2L, MEOX2, HBQ1, AADAC, SPDYC, GAS2L3, NUDT10, OTOS, NXPH4, PLEKHG6, CD80, GARIN1B, PKNOX2, TNNI2, NR2F1, PDZRN4, LGI3, PRKG1, PTH2R, FAM3D, NRG2, CDKN3, CLPSL1, CSDC2, ROPN1, EMILIN3, ABCA4, COLEC10, SSTR3, CDH15, TPSG1, MYH2, PABPC5, CLDN11, SYNGR3, KCNA7, TERT, SALL4, ALPK2, UCHL3, CAMK2A, LIPK, SLC2A4, UGT3A1, MYO1A, ARHGEF16, CBX7, RAB19, FAM110D, MAGEH1, PGLYRP3, KRT36, TBX20, KRT25, H2BC10, CRHBP, SYDE1, EPCIP, POU3F2, SLC3A1, MMP20, ZNF80, KLHL4, H2AC14, KCNJ8, CLPS, GBP7, RHPN1, REEP1, TREML4, IL36RN, ENPP6, HSD17B6, SCN2B, SOX21, F10, SNAP25, TMEM229A, H3C2, RFX4, SYNPO, PRSS56, ABCA12, SHISA9, MROH2A, SERPINB5, GCSAML, BEST3, C2orf66, KCNJ1, FAM180B, PPP1R16B, H3C8, USH1C, VSIG8, ARHGAP11A, SLC8A2, SP7, PRDM8, NLRP5, PRC1, GRID1, PLK1, FFAR1, POU6F2, COX6B2, SOX7, ZNF676, STON1-GTF2A1L, DPPA3, PRRT1, MTFR2, TRPC1, UCP1, LCN15, SERPINB7, TM7SF2, HTR3B, PLA2G4E, CMTM5, SPEG, H3C11, CKMT1A, THBD, KRT6C, SDC1, H2AC8, ULBP2, XIRP2, PAX5, SPMIP11, PTPRN, TUBB8B, LDB3, VAX1, EFNA2, PDE1C, RIC3, XPNPEP2, HOXC10, TDRD10, CYP4F3, MOGAT1, ZNF366, COCH, E2F2, STARD8, CABYR, LTB, LTC4S, MREG, TFDP3, CST2, ST8SIA5, GALNTL5, RNF223, AMHR2, GLT8D2, ASB5, PHYHIP, ANKRD1, H1-6, CIROZ, KRT39, GBX2, CD70, CYP2C18, C1QTNF1, GOLGA7B, FGF20, GPRASP2, GRIK3, ISLR, RBFOX3, IL37, CRABP1, ADAMTSL1, DIPK1A, ATP6V0A4, H2BC18, ITIH1, GJB5, LIMS2, XRCC2, CPT1B, CPLX4, C1orf116, DLL3, SMPDL3B, FAM110A, CLEC3B, NPAS4, LBX2, CHRNA5, PGC, SLC28A2, IGFBP6, ALK, MYOCD, GNAL, OR2L13, OLFML1, SPMAP2, NT5DC4, H2BW2, PDX1, STRA8, ULBP1, TBATA, CLDN17, ADRB3, HTR2A, TMEM132C, ELOVL3, CSAG1, HSPB7, SYT15B, KIF11, TMEM255A, CLDN14, SCGB3A2, NKD2, SKA3, ASPA, FOXE3, OR56B2, SIGLEC11, XAGE2, CDCA8, SLC39A4, HOXB9, RORB, KLHL38, RXFP4, LY6G6C, PADI1, FIBCD1, CBLN4, SLC22A3, GALNT5, NR3C1, CENPO, TNS2, DLX4, ZNF280A, SYSRN, P2RX1, AQP6, TXLNB, RHOJ, GLP1R, FBXL7, CASP5, GRM8, MAN1C1, SCN4B, C8orf88, SCUBE1, RGR, ANO4, FAM162B, PLEKHN1, PDE2A, UNC80, PBOV1, C20orf144, PCLAF, PLGLB2, CRYBA4, INAVA, TNF, BEGAIN, GDF7, RIMKLA, PBK, INHA, CPNE5, CT45A1, CENPN, ZNF750, CLDN5, ACER1, ANKRD33B, NELL1, TLX3, STON1, PRSS3, MYOM1, GIMAP7, H4C2, CYP1A1, RASA4B, APBA2, FEZF1, ADGRD1, TNNI3, UBE2U, H1-3, CCNF, CAMP, REG4, SPRR2G, EDN2, ECT2L, MYOD1, PRG4, DHH, KLHL10, CNTN4, FOXL2NB, PSORS1C2, SYT17, C1orf141, C1orf210, HNF4G, PRPH, NMUR1, CENPI, KIR2DL1, GLYATL1, EXTL1, GALNT17, CACNG5, CRYBG2, IGFL4, NKAIN4, MAB21L3, BARX1, ATP8B4, TSACC, OAZ3, AMZ1, EPS8L3, TRIM17, TMEM52B, FOXB1, PTCHD1, SH3BP5, LCN6, HAVCR1, TNNT2, MEP1A, CA9, CLCA2, OPRK1, TRPM8, OR5AU1, RNF112, LGI2, PLCL1, SUPT4H1, CD1A, RSPO1, LGI4, FGF19, MTUS2, KLHL35, EDNRB, GPR83, SMIM24, VAX2, TBX2, TYMS, TGFB1I1, MYCN, EXO1, KIAA2012, PHLDA2, AMN, IGSF23, TAF11L11, HAPLN3, MRGPRE, PRSS57, CCDC81, SLC45A1, RUMY2, NXPH3, E2F1, ZNF695, CRYGC, SNCA, RNASE7, PDE8B, CDON, SGCZ, HAS1, OTOA, EFCAB8, NLGN3, CABP7, TSGA10IP, KRT37, CEACAM3, OR2B6, GDF6, PAQR6, PLCXD3, TM4SF4, FGF18, RAB44, PAX4, GMCL2, LIN28B, ELMOD1, CLEC4M, AVPR2, FOXD4L1, SERPINB13, C14orf132, CLSPN, GSDMC, MLC1, DCSTAMP, GLI2, CDK5R2, CCR8, H4C3, NKX1-2, SMYD1, DACT3, POM121L2, EPHA5, DQX1, DPP10, PI16, CLEC14A, TLCD3B, NXPH2, SEL1L2, MYCT1, COPZ2, VGLL1, FOXA3, ARTN, FXYD1, ADRA1A, TCEAL6, NUDT11, LRTM2, ADRA1D, AURKA, DIRAS2, TRIM63, LARGE2, RPE65, RHOV, TRIM71, CBFA2T3, GGT1, TRIM61, AMER2, C1QTNF9B, NDUFA13, CDC25C, PLIN4, CD177, TLE7, FCRL2, LPO, MELK, PF4V1, STARD9, KCNK9, CILP2, FGF4, RASGRP2, LRRC4B, PLA2G3, C1orf53, CHEK1, ERFE, CST4, APOBEC1, MTFP1, HES6, BSPRY, NKX2-1, TLX1, HSPB6, GRIN2B, CTNND2, C12orf56, PKHD1, HS3ST5, NEURL3, BCAN, ZNF726, NKX6-3, ZHX1-C8orf76, CGA, ELANE, TBX15, MUC21, OR56A3, COL9A3, HTR3D, KASH5, CALML5, SHISAL1, MIOX, SCG3, UNC5D, FHL5, HTR3A, SNTG2, FGF16, CDT1, SLC22A31, SIM1, HORMAD1, ST8SIA2, SOX3, COL26A1, TGM6, TTYH2, ZFPM2, PROC, PRLHR, SUPT20HL1, CLDN7, UGT1A1, SLCO6A1, C5orf46, FOXI1, CASQ2, WNT4, F12, INSYN2A, GCHFR, CDCA5, CYYR1, IFNB1, KRTAP3-1, NDNF, UPK1A, SYNE3, SPAG4, DNAJC22, SNED1, IGSF9B, KISS1R, ATCAY, SDR16C5, PNPLA5, PLK5, NXPH1, NKX2-2, GPIHBP1, TTYH1, TACR2, SLCO4C1, KANK3, MMP23B, SCNN1B, IPO4, ARHGEF15, IGLON5, LYNX1, MYADML2, RASSF8, SLC7A3, C10orf90, SERPINB3, NEURL1, TNFRSF9, NTRK3, KCNN3, NAP1L3, KIF15, DEFB126, ASB18, BLM, CD8B2, FLT4, TNNC1, FOXL2, NEUROG2, GRIN1, BPIFB2, MAGEA4, AFF2, NECTIN4, MAGEA11, SLC16A11, BPI, SPAG6, SFTPA1, GOLGA6L7, CCDC185, PHOX2B, CTLA4, SMC1B, SSC5D, SMIM10, TREH, LHB, SLC13A2, RHBDL1, ZSCAN5B, PLP1, LSMEM2, SLC24A3, BHLHA15, CST11, CLRN3, DIXDC1, LHCGR, MFAP4, OR8D1, NPR1, OR5K2, HAND1, PCDHGC5, CFAP95, DDN, RADIL, HMX2, GALR2, E2F7, KCNAB1, HOXB13, UPK2, OLFML2A, CFD, CCNA2, OTC, GALNT4, C11orf98, CT45A10, LRRC8E, NYAP1, MUC2, OTOR, ADCYAP1, M1AP, DRGX, CCDC150, XG, CDO1, H3C7, TPPP2, CLDN19, BRDT, SHISAL2B, STMN2, SMIM31, CA6, ROBO3, SLC5A1, AWAT2, SNAI2, REM1, CACNA1I, IGLL5, CDCA2, H2BC4, FUT5, NR2E1, KCNAB3, BOLA2B, NAT2, MATN4, ROBO4, BIRC7, ZSCAN10, DGAT2, NCAPG, GDAP1L1, PCSK9, GP5, TLX2, POMC, XYLT1, P2RX3, OPN5, KCNA1, RBP7, RNASE10, DDIAS, H2BC11, LYZL2, MAGEB17, RGS9BP, RAP1GAP, CMA1, ATOH8, TBX22, KLC3, ACKR5, GRM7, PSG2, GSC, KY, C3orf70, PSD, VIPR2, GYPC, NRK, GFY, KIF4A, SNORC, DPPA2, DNASE1L3, EZH2, PER1, CNNM1, SLC18A1, KRT2, TEKT5, ABLIM3, PIMREG, TBC1D7, GPRC5D, TBX10, TEX55, IFI30, GIMAP8, DNTT, PRAC2, DISP3, RNASEH2A, RAB5IF, H2AC12, MYOCOS, TEX48, TGM5, TAGLN3, DHDH, ARHGEF38, FRMPD3, BNIP5, SLC22A16, LHX2, CHAT, RXFP2, CDX2, HES2, ANKLE1, PODXL2, FBXO40, HRCT1, ABRA, OR1J4, RAB9B, LRRN4CL, CALHM2, RAMP1, MAS1L, BPIFA1, MS4A2, SGK2, HBEGF, AMPH, RASL12, ATP1A3, TWIST2, SLC30A2, NDC80, WDR87, ATP4A, ANKRD40CL, SPZ1, KRTAP2-3, RFPL2, RIMS3, MNX1, AQP12B, ONECUT2, TAL1, SPAG5, NKAPL, MOGAT2, RAB26, AQP2, OSR1, MEX3A, PTPRT, SLC2A6, MSMB, EXD1, KRTAP3-2, C14orf180, ADAM11, B3GNT3, KL, LY6K, CALML3, ACSM4, SIGLEC6, ADGRV1, ZNF208, BOLL, RAX2, SYPL2, BUB1, TREML2, OTOP2, KIF20A, PNPLA3, GAS1, CD300LG, CENPM, CPZ, DLGAP3, KCNB1, WFDC5, TNFSF11, AP1S3, MAB21L4, TAC3, C11orf96, CGB5, IQANK1, PITX1, STIL, MEIS3, CDHR5, FANCD2, PLAAT1, CCL24, NLRP4, KRTAP4-1, PNMA8B, H2BC7, HLF, MAGEE2, SEPTIN14, CALHM3, ARSH, GPA33, TYRP1, MROH2B, ERVV-1, FUT3, SPINK4, PKP1, KLHDC7B, ALPI, PCDHB4, CEACAM20, TMOD2, ORC1, CPLX2, KRT20, NPY5R, DIPK2B, HIGD1B, JSRP1, RAB3C, CPNE9, CPEB1, APOF, FOXF2, TLCD1, CALN1, PLA2G10, USP26, PTPRN2, ITPRID1, IL36G, CCBE1, OPRPN, NKX2-5, NAP1L2, ZG16, SYT5, CDC45, C1QTNF2, GRIA3, TTK, POC1A, NWD2, JPH4, SHE, PGAP4, KCNJ9, RNFT2, RLBP1, SULT2B1, GNG7, EBF1, TMEM196, HCAR3, ABCG2, ESCO2, TRIM10, SCARA3, SLC26A9, UCHL1, MND1, PBX3, RCOR2

Column: 12967_2025_6908_MOESM5_ESM.xlsx-IntersectionBRCA_READ-Unnamed_6
Genes (123): PKIB, LCN10, COL9A1, SEZ6, SCN3B, CYP1A1, ATP2B3, HCN4, SLITRK1, CALB2, CASQ2, PRKAR2B, CAMP, CFC1, TEKT5, PLIN4, PRR19, GPR17, NKAPL, FAXDC2, HOXD12, C4orf50, MYL11, NNAT, MOG, PRRT4, IGSF23, SCG3, PAQR4, TNXB, FAM216B, KCNC1, NCAN, KCNMB1, UTS2B, BFSP2, NTSR1, HOXD13, ATP1A2, ADRB2, KRTAP4-1, GPR19, AOC3, JPH2, STAB2, PER1, CHRDL1, SPRR2D, BMP2, TMTC1, CPB1, RYR3, UCN3, PDX1, ITIH5, CHGB, PRELP, CAVIN1, IGF2BP1, GP2, CD177, FXYD1, COX7A1, PLAAT5, CFAP119, SLC34A3, PDILT, GPR146, ITGA7, CAMK2A, CDO1, CNIH2, APOBEC1, CLMP, LRRC15, AADAC, GPR84, SYNE3, PDLIM3, STXBP5L, SLC6A4, H4C3, NGFR, MYT1L, PLA2G4D, BHMT2, CRYBA2, NMRK2, KIF18B, SUN3, NOTUM, SLC6A5, CFB, BRINP3, PVALB, ZFR2, NRAP, SYT5, CIB3, PNPLA1, HTR1E, CHRNB4, FBP2, SHISA8, GPRASP1, FOSB, ASCL4, SUPT20HL2, SRL, SEZ6L, NR4A3, B4GALNT2, NTNG1, SLC8A3, PLIN1, MDGA2, RPL3L, HS6ST3, SHISA7, CCDC73, TTBK1, FABP6, CORO2B

Column: 12967_2025_6908_MOESM5_ESM.xlsx-IntersectionCHOL_READ-Unnamed_6
Genes (143): PCP4, MST1, PLIN1, DIRAS1, ANKRD35, HCN4, GP2, C4BPB, DSC3, ATF7-NPFF, SLC30A2, GPR146, PTK7, IGSF23, LINC02798, AFF2, ARK2C, FAXC, TMEM132B, NUDT10, GBA3, IGSF5, GPR19, FAM3B, CHRNA3, CHGB, PDZD7, STC1, MOGAT2, PDIA2, NUDT11, TACR2, PDPN, HKDC1, PLA2G4D, C2, MTUS2, ROR1, SFTPA1, CYP1A1, GPR84, RTN1, LIPI, FETUB, GRIA3, TERB1, TTBK1, CD177, SLC34A3, PLIN4, CALB2, TNFRSF13C, NCAN, SLC7A9, STAB2, PLA2G4E, ITIH5, SP6, SLC35F3, OR2I1, DLGAP2, BMAL2, NICOL1, FOSB, GPR156, CFB, DNER, CFI, SCN3B, BHMT2, FAM209A, B4GALNT2, WDR64, SPRR3, SLC8A3, ADRA2C, MEGF10, AADAC, IGF2BP1, DOCK3, PER3, MROH2B, FXYD1, GPT2, CA14, PLEKHS1, PLEKHG4B, SCGB1D2, FABP6, MSL3B, NCS1, AHNAK2, SCG3, OR51E1, POU3F3, TEX22, CDO1, CHN2, RPL3L, ASNS, PEBP4, PAQR4, ERVFRD-1, LTF, SLC6A4, WNT9A, KIF18B, IP6K3, KIF12, PODNL1, EDIL3, CHRNB4, DCX, PMFBP1, MPDZ, ADAMTS18, AR, ENTPD3, CNIH2, HOXB6, GUCA2A, ADRB2, CCDC73, KRT17, VWCE, KCNN1, KIF25, MEP1B, PRAP1, MT1X, PKD1L3, KRTCAP2, COL9A1, ABCG2, NECAB2, CCDC160, EFHC2, MYL11, CCDC192, FCN3, ZNF385B, COL7A1, UCHL1

Column: 12967_2025_6908_MOESM5_ESM.xlsx-IntersectionESCA_READ-Unnamed_6
Genes (90): LRRC15, FBP2, PRELP, CCDC160, AR, NR4A3, NKAIN3, PDIA2, UMOD, ATP2B3, SLC7A9, MYT1L, ATP1A2, JPH2, SSC5D, BHMT2, CPB1, PNPLA1, GPR17, CD177, PEBP4, DNMT3B, GPR19, KIF18B, FAM3B, KRT17, GALNT17, TNXB, NEXN, ABCA13, ABCC8, C14orf132, RTL3, IP6K3, FXYD1, B4GALNT2, PPP1R3C, PLIN1, PLIN4, HOXD13, KCNS1, KLF9, REEP1, CHRNA3, TACR2, AOC3, ITGA7, PODNL1, PDILT, IRAG1, SLC8A3, NTRK3, CBX7, NMRK2, PCP4, SBSPON, CASQ2, HOXD12, LCN10, ITIH5, KRTAP4-1, GPT2, PRKAR2B, DNER, SPTBN4, GOLGA8T, SRL, ZNF385B, ANGPT2, NXPH3, HTR1E, FGF10, VIPR2, CPXM2, DIXDC1, COL7A1, LYPD8, HS6ST3, CCDC73, SLIT2, MMP8, CCNA1, CFC1, GPR84, MUC6, CHRDL1, MSL3B, SEZ6L, KCNMB1, GPRASP1

Column: 12967_2025_6908_MOESM5_ESM.xlsx-IntersectionGBM_READ-Unnamed_6
Genes (156): KIRREL3, FAXC, ANKRD33B, LTF, S1PR5, TRPV4, PLA2G4D, FLRT1, PVALB, MTUS2, AFF2, RAB3C, ENTPD3, FABP6, SLC6A5, PDPN, NXPH2, HOXD13, TFAP2B, KIF12, SH3GL3, GAS1, TRPM6, SCN3B, NHSL2, GPR84, CCNA1, CYP1A1, ANGPT2, LYPD8, IGF2BP1, KIF5C, DIXDC1, UBE2QL1, LCN10, CCDC68, KCNQ5, PGPEP1L, LRRC15, NEXN, TMTC1, PLEKHS1, NECAB2, CPXM1, CPSF4L, CACNA2D1, PITX2, KIF18B, GJD2, ADAM11, MOG, C4orf50, CFI, SYT15, KCNB2, TMEM272, MMP8, ZNF385B, IL1RAPL1, ACSL6, SV2B, PLIN4, KCNS1, SYT5, SFTPC, JAKMIP3, ATP2B3, NOD2, TSPYL5, CORO6, HPCAL4, PDZD7, MYH7B, PPP3R2, STXBP5L, DOCK3, SEC16B, MAP1A, SNCA, SHISA7, HTR1E, PDLIM3, SLITRK1, RTN1, KCNN1, KRTAP4-1, SFTPD, H4C3, PDIA2, ADRA2C, EIF2S3B, LHFPL5, SPTBN4, AKAP6, SP6, HCN4, KCNMB1, EDIL3, EDNRA, LRRC74A, SHISA8, CXCL13, PLIN1, C2, OR2I1, ELMOD1, MYT1L, MT1X, DYNC1I1, CNTNAP4, CHN2, SLC35F3, IGSF5, KCNC1, SLIT2, CHGB, NAP1L3, FCN3, FLT3, HOXD12, CRTAC1, IL1R2, TACR2, FXYD1, GALNT17, CCDC73, FAM124A, DLGAP2, BGN, CALN1, GPRASP1, OR51E1, STON1, LRFN5, HS6ST3, STAC, AR, HSPA6, PCDH7, HPCA, CALB2, DHDH, ZFR2, EML5, CNTN6, NRAP, NCS1, GYPC, SYN3, PRRT1, TUNAR, TGFB1I1, CBX7, PTK7, ABCA13, CAMK2A

Column: 12967_2025_6908_MOESM5_ESM.xlsx-IntersectionHNSC_READ-Unnamed_6
Genes (69): RGS22, CAMK2A, FBP2, MMP8, RHEBL1, MOGAT2, PDIA2, PCARE, CCDC170, COX7A1, HOXD13, VIPR2, CCDC160, NXPH2, IP6K3, ADD2, FXYD1, SHISA7, DNMT3B, AFF2, NMRK2, NTRK3, SLC1A7, ZDHHC15, CHRDL1, SLC30A2, SLC6A4, NKAIN3, PRR4, PDZD7, CRTAC1, CRYBA2, RPL3L, DKK4, TTBK1, PDX1, NKAPL, SLC8A3, HKDC1, PAX5, NTSR1, NUDT11, KCNC1, GPR19, SLC6A5, IGF2BP1, DTNA, PGPEP1L, TFAP2B, FAXDC2, AADAC, HPCA, PLEKHG4B, NECAB2, CPB1, GRK7, SUN3, HOXD12, FGF10, ZFR2, PLIN4, PEBP4, KRT39, MYH7B, UCHL1, CORO6, LIPI, KCNS1, GRIA3

Column: 12967_2025_6908_MOESM5_ESM.xlsx-IntersectionKICH_READ-Unnamed_6
Genes (176): MT1X, GRIK1, NLGN4X, PDILT, DUOXA2, LTK, STXBP5L, HEMGN, SLC35F3, MUC6, RAB3C, SLC6A19, KCNN1, CCDC68, AHNAK2, BHMT2, COX7A1, SUPT20HL2, DSC3, SLC10A4, TAL2, GRID2, SUN3, SPNS1, ADRB2, PLA2G4D, PTTG2, PRELP, TMEM132B, ADAMTS18, IGF2BP1, FOXQ1, POU2AF1, LYPD8, AKR1B10, GRIA3, CDO1, LCN10, TMEM74, DCAF4L1, GP2, CXCL13, NGFR, PRND, C4BPB, EPHA7, DIRAS1, BAALC, KCNQ5, CFI, UCN3, CHRNA3, STC1, IGF2, GABRP, DKK4, PLIN1, ADRA2C, CPXM2, SRL, MEP1B, CR1, TUNAR, CAMK2A, SLC25A32, PCARE, MTUS2, SPINK5, SYN3, PVALB, DOCK3, AMT, CPT1B, SLC34A3, DCST1, FAM124A, HSD17B2, NKAIN3, SPRR2D, FLRT1, STAB2, SBSPON, PKIB, MOGAT2, RBM24, MEIS2, NMRK2, NTRK3, ASCL4, ITGAD, NPIPB11, WNT9A, ENTPD3, ERVFRD-1, DTNA, PPP1R3C, GALNT17, CYP24A1, CRTAC1, PEBP4, PCP4, SDCBP2, ADAMTS2, FETUB, GJD2, THBS4, KIF18B, EDIL3, MS4A10, TEKT5, TMEM272, NRAP, NAP1L3, SCARA3, SLC6A4, SHISA8, PRAP1, DNAAF11, HS6ST3, PMFBP1, MOG, CCDC160, MSL3B, CALN1, FABP6, SCGB1D2, SEZ6L, SEZ6, SPTBN4, SH3GL3, GBA3, ASNS, CLEC4F, TNXB, NCS1, EFHC2, UBE2QL1, PRR4, KIF12, TSPO2, CFC1, CNIH2, LRFN5, LRRC15, ALK, HSPA6, KCNC1, SFTPC, CPB1, CNTN6, INSYN1, IGSF5, SCG3, HOXD13, PITX2, ZFR2, PAQR4, KRT39, NUDT10, CFB, PNPLA1, FLT3, PLAAT5, NECAB2, DHDH, SLIT2, TFAP2B, KCNS1, HPCA, UMOD, GOLGA8T, SLITRK1, IL1R2, SLC7A9, BFSP2, FOSB

Column: 12967_2025_6908_MOESM5_ESM.xlsx-IntersectionKIRK_READ-Unnamed_6
Genes (114): PCARE, AHNAK2, SCG3, ITGAD, SPINK5, PRKAR2B, AKR1B10, HOXD13, NOD2, HPCAL4, GPR19, PPP2R2B, CAMK2A, KCNN1, CRYZL2P-SEC16B, PSMA2, HPCA, CPB1, PLEKHG4B, LIPI, STXBP5L, SFTPA2, NTNG1, ANGPT2, PODNL1, UCHL1, MPP2, VAT1L, PLA2G4D, GRIK1, KCNC1, FABP6, BRINP3, SLC6A19, DNER, MYT1L, NOTUM, SPNS1, HOXB6, CCDC160, SH3GL3, TFAP2B, SLC34A3, OR2I1, DLGAP2, NMRK2, KCNB2, KCNMB2, PCP4, ADD2, AADAC, OR51E1, CORO2B, GAS1, LTB4R, MPPED2, NPIPB4, DIRAS1, FXYD1, SRL, C4orf50, GABRP, SLC30A2, MUC6, SYT5, C2, ADAM11, CYP1A1, NXPH2, FAM3B, PNPLA1, ENTPD3, SLC9A9, GP2, FAM216B, KIF18B, SFTPA1, MOG, PLA2G2D, DHPS, UMOD, DCST1, CPT1B, IGSF5, FCRL3, GDNF, H4C3, TRPM6, MOGAT2, CALCA, ATP2B3, CDON, NPIPB11, CHGB, B4GALNT2, KRTCAP2, PPP1R3C, PDILT, ABCA13, FLRT1, VWCE, NUDT10, CD177, PDIA2, LRIT3, PRND, CXCL13, THBS4, TRPM2, FGF10, SEZ6L, PMFBP1, ATF7-NPFF, S1PR5

Column: 12967_2025_6908_MOESM5_ESM.xlsx-IntersectionKIRP_READ-Unnamed_6
Genes (115): CNIH2, NCAN, MEIS2, NMRK2, DSC3, LHFPL5, AGAP5, ZFR2, TRPM2, AOC3, PMFBP1, ATP2B3, SH3GL3, MROH2B, CYP1A1, FGF10, CAMP, VAT1L, CHGB, ALK, CFB, CAMK2A, SLC6A19, TMTC1, SEZ6L, PLA2G4E, SLC34A3, GABRP, ITGAD, FOSB, KCNB2, LRIT3, HPCAL4, DCST1, AFF2, PDILT, SLC7A9, SYT5, UMOD, PPP2R2B, SYN3, C2, PLIN1, GP2, GDNF, TUNAR, LIPI, GPR19, SV2B, DKK4, UBE2QL1, KCNQ5, FABP6, PNPLA1, HPCA, TEKT5, NTNG1, GPR84, KIF18B, ACSL6, GJD2, GAS1, HSPA6, DLGAP2, NPPC, PAQR4, CORO6, MYT1L, AKR1B10, LRFN5, FAM3B, PLA2G2D, CASQ2, SPNS1, FCN3, NXPH2, NR4A3, PDIA2, C4orf50, CPT1B, PCDH7, SCG3, NICOL1, MS4A10, KCNC1, MOGAT2, CALB2, MPPED2, BMAL2, STC1, PLA2G4D, FREM3, HS6ST3, TRPM6, AHNAK2, CALCA, PKIB, KIF5C, NKAIN3, LTB4R, TFAP2B, KCNN1, APOBEC1, ATP1A2, KRT17, MUC6, FLRT1, ASNS, CNTN6, PCARE, CFAP119, KCNS1, ADD2, SHISA8, CXCL13

Column: 12967_2025_6908_MOESM5_ESM.xlsx-IntersectionLICH_READ-Unnamed_6
Genes (83): KCNC1, STAB2, OR51E1, KCNN1, SLC34A3, NUDT10, CR1, CNTNAP4, DOCK3, PDIA2, BRINP3, TAL2, CALN1, IL1RAPL1, DCST1, PRND, GUCA2A, ZFR2, EFHC2, DIRAS1, SERTAD4, PLEKHS1, DYNC1I1, DHDH, ADRA2C, KRTAP4-1, NR4A3, DCX, MDGA2, MEP1B, JAKMIP3, PRSS56, SCG3, SLC10A4, ADRA1D, ANKRD65, MS4A10, PODNL1, SYN3, COL9A1, FABP6, BFSP2, SH3GL3, PVALB, MEGF10, PITX2, TSPO2, KRTCAP2, SPNS1, TEX22, SUN3, GPHRB, CPT1B, PMFBP1, FAXC, PTK7, PRR19, CNIH2, MTUS2, KIF18B, DUOXA2, ADAM11, SLC30A2, ERVFRD-1, ABCC8, AMT, NUDT11, CHRNA3, ADAMTS18, CIB3, ENTPD3, FCN3, GPR19, MYH7B, SYT5, DCAF4L1, SP6, SPINK5, PLEKHG4B, NGFR, CPXM1, MSL3B, SCGB1D2

Column: 12967_2025_6908_MOESM5_ESM.xlsx-IntersectionLUAD_READ-Unnamed_6
Genes (131): AOC3, SRL, NR4A3, SLC7A9, CAVIN1, AKR1B10, CORO2B, PKIB, B4GALNT2, CPT1B, CDO1, DIRAS1, PDX1, C14orf132, POU3F3, COL9A1, CHGB, GPT2, MUC6, CASQ2, FGF10, NCAN, JAKMIP3, CALCA, MEGF10, SCG3, SBSPON, LRRC15, CNTNAP4, HPCA, CYP24A1, FOSB, TFAP2B, NXPH3, TNXB, SLITRK1, FETUB, CHRNB4, WFIKKN2, FCN3, PCP4, OR51E1, SFTPA1, KCNN1, STAC, ERVFRD-1, SH3GL3, NTSR1, CCDC169, PEBP4, BHMT2, COX7A1, C17orf78, ADRB2, CRTAC1, HOXD12, GPR19, SLC6A4, GPHRB, C4BPB, RPL3L, UCHL1, UCN3, APOBEC1, CPXM1, SFTPA2, FXYD1, SLC1A7, ARHGEF26, PRR19, IGF2BP1, PITX2, NPAS3, SLC35F3, DCX, GABRP, MOGAT2, COL7A1, UBE2QL1, SUN3, SLIT2, GPR146, MSL3B, FREM3, SYT15, NECAB2, H4C3, SPRR3, KIF18B, PDIA2, FAM216B, DNMT3B, NKAIN3, ADRA1D, THBS4, CHRDL1, KCNC1, ATP1A2, GDNF, CD177, MDGA2, KRT17, TEKT5, LIPI, PODNL1, AHNAK2, SPRR2D, DKK4, BMAL2, SFTPD, KRTAP4-1, PCARE, CCDC27, SFTPC, TMEM74, CRYBA2, DCST1, FLRT1, STXBP5L, SLC30A2, SYT5, PRSS56, CNTN6, SLC34A3, HEMGN, RCAN2, KCNQ5, HOXD13, IGF2, CAMP, GLIPR2

Column: 12967_2025_6908_MOESM5_ESM.xlsx-IntersectionLUSC_READ-Unnamed_6
Genes (177): CRYBA2, ITIH5, JAKMIP3, FAM216B, PLEKHG4B, ADRB2, SYT5, PDX1, RGS22, MOGAT2, STAB2, WFIKKN2, NTRK3, FOSB, SOX15, CD177, NCAN, ROR1, KCNC1, CASQ2, PCP4, H4C3, GYPC, CYP24A1, PRSS56, APOBEC1, HOXD12, TRPV4, BMP2, UBE2QL1, S1PR5, FXYD1, CORO2B, OR5K2, POU3F3, STXBP5L, GPR19, HTR1E, AHNAK2, UCHL1, KCNB2, ABCA13, DNMT3B, JPH2, HOXD13, SFTPA1, CXCL13, ADAMTS18, FAXDC2, POMC, ADAM11, LRRC15, CAMP, B4GALNT2, CALCA, DYNC1I1, NTNG1, BMAL2, CNTNAP4, RPL3L, MSL3B, NPPC, SYNE3, PPP3R2, PRND, COL9A1, COX7A1, IGF2, PRELP, C2, CCDC170, SPRR3, GUCA2A, SUN3, CCNA1, PER1, NUDT10, FAXC, FETUB, SEZ6L, DCST1, PCDH7, KCNN1, GRK7, FCN3, ASCL4, NGFR, ERVFRD-1, KRTAP4-1, CHRDL1, SLC6A5, HEMGN, NUDT11, CHGB, OR51E1, CCDC169, GPT2, CCDC73, DKK4, SLITRK1, MYT1L, AOC3, NTSR1, DSC3, MDGA2, C14orf132, EPHA7, SCG3, NECAB2, MROH2B, GPR156, SFTPA2, CCDC68, ADD2, SHISA8, NMRK2, MEGF10, GLIPR2, IGF2BP1, PDIA2, MPPED2, FREM3, SCGB1D2, NFE2, GDNF, NKAPL, NR4A3, PUS7, TNXB, CDO1, CPSF4L, TTBK1, SFTPC, CRTAC1, CCDC27, KIF18B, PITX2, AKR1B10, KRT17, SLIT2, SLC6A4, SLC35F3, COL7A1, TFAP2B, KCNQ5, DIRAS1, SPRR2D, DCX, ATP1A2, GP2, HPCA, PEBP4, GPR17, STAC, CHRNB4, ZNF385B, SHISA7, LRRC74A, MUC6, FLRT1, SYT15, LCN10, CALN1, SFTPD, PLA2G4D, LTB4R, CNTN6, GABRP, HS6ST3, LIPI, CPT1B, PRR19, GPR146, NXPH3, TUNAR, KLF9, SLC8A3

Column: 12967_2025_6908_MOESM5_ESM.xlsx-IntersectionPRAD_READ-Unnamed_6
Genes (47): STAC, HPCAL4, CRTAC1, PPP3R2, KIRREL3, SLC6A19, HTR1E, HCN4, HSPA6, KCNS1, CDO1, POU3F3, SBSPON, SFTPC, DKK4, UTS2B, NOTUM, SFTPA2, ABCG2, MUC6, ADAMTS18, HOXB6, PNPLA1, CCDC27, CIB3, CPT1B, IGSF23, NECAB2, GUCA2A, ACSL6, FAM216B, CAMP, FBP2, SPRR3, NXPH2, SP6, ATP2B3, CA14, PDIA2, FOXQ1, ITGAD, PLAAT5, SLITRK1, H4C3, DUOXA2, SHISA8, TFAP2B

Column: 12967_2025_6908_MOESM5_ESM.xlsx-IntersectionSTAD_READ-Unnamed_6
Genes (93): SLC6A4, HTR1E, MEP1B, BHMT2, HPCAL4, FBP2, C17orf78, NNAT, LYPD8, FETUB, CPXM1, ADRB2, CORO6, IGF2BP1, SH3GL3, MTUS2, OR2I1, TFAP2B, KIF18B, PEBP4, SLC7A9, MS4A10, PDILT, FOSB, PRRT4, HOXD13, IP6K3, SUN3, CALCA, TACR2, DHDH, ANGPT2, KRT39, PLA2G4D, INAFM2, KRT17, ADAMTS18, ADRA1D, AKR1B10, ATP2B3, GPR17, DSC3, CAMK2A, PCARE, ANKRD35, NOTUM, DOCK3, FXYD1, NR4A3, IGF2, MOGAT2, NPPC, MT1X, ATP1A2, KRTAP4-1, GBA3, CPB1, MMP8, HOXD12, PLIN4, CASQ2, COX7A1, CYP24A1, CHRDL1, SPRR3, ADAMTS2, APOBEC1, KCNMB1, EPHA7, SPINK5, PPP1R3C, DNMT3B, FLRT1, BGN, PRAP1, INSYN1, SPRR2D, ABCG2, NMRK2, SLC6A19, NKAPL, B4GALNT2, AADAC, CYP1A1, LTF, SOX15, KCNS1, UBE2QL1, CRTAC1, LRRC15, LCN10, CD177, WFIKKN2

Column: 12967_2025_6908_MOESM5_ESM.xlsx-IntersectionTHCA_READ-Unnamed_6
Genes (48): MPPED2, FGF10, COL7A1, ATP2B3, GDNF, ADAMTS18, NIBAN3, MMP8, FABP6, UBE2QL1, STAB2, SLC1A7, NKAIN3, LCN10, HTR1E, FETUB, NUDT11, PRRT4, HEMGN, TNFRSF13C, IER5L, PAX5, CFI, CALB2, DHDH, AADAC, NOTUM, STXBP5L, GRIA3, SPRR3, ADRA2C, STAC, KCNN1, SHISA8, FAXC, CCNA1, PLEKHS1, PDX1, HCN4, SYT5, FREM3, CDKN2B, PLEKHG4B, DCX, PRND, PGPEP1L, SCG3, SPRR2D

Column: 12967_2025_6908_MOESM5_ESM.xlsx-IntersectionUCEC_READ-Unnamed_6
Genes (136): STON1, TUB, SOX15, B4GALNT2, ADAM11, CORO2B, SLC1A7, KIF18B, SYNE3, KLHL10, ITGAD, FGF10, NAP1L3, CCDC160, TGFB1I1, GPR17, NFE2, FXYD1, GRIA3, ELMOD1, CAMP, RAB3C, PDX1, NXPH3, LIPI, TACR2, CPT1B, AOC3, TRPM2, VAT1L, MOGAT2, GAS1, ANKRD33B, LTK, RTL3, SYT15, FBP2, CCDC27, PLIN4, GPR19, ALK, HOXB6, WFIKKN2, STXBP5L, HTR1E, RYR3, CDO1, C14orf132, NICOL1, CD177, CBX7, PER1, CACNA2D1, MSL3B, RCAN2, PRND, CDK15, KCNMB2, PRRT1, AFF2, NUDT10, SCG3, DCX, NGFR, OR5K2, POU3F3, DNMT3B, NTSR1, SHISA8, HPCAL4, GALNT17, PDIA2, MTUS2, CASQ2, ADRA1D, SEZ6, PAQR4, AADAC, RORB, KRTAP4-1, HOXD13, NXPH2, PLA2G4E, SYT5, IGSF23, CYP1A1, SNCA, JAM3, GPRASP1, SCARA3, PPP2R2B, GPR84, KCNS1, SRL, UCHL1, GYPC, PPP1R3C, NNAT, NKAPL, DHDH, SFTPA2, NTRK3, RBM24, MEP1B, H4C3, PAX5, HCN4, CDON, DIRAS1, TCEAL7, CALN1, TEKT5, DIXDC1, SUPT20HL2, SFTPA1, STAB2, MROH2B, ITGA7, ARMCX1, LCN10, NMRK2, POMC, UST, NUDT11, APOBEC1, COX7A1, SLC30A2, VIPR2, CAMK2A, NR3C1, SSC5D, REEP1, ABCC8, ABCG2, PRSS56, KRT39
